Source: Rummagene, which extracts columns of genes from supplementary tables. Genes are given as human symbols even where the study used another organism, and not in the table's order.

Genes (39): SLC26A4, IDO1, IL13, CCL18, CXCL13, HLA-DQA2, VSTM1, HLA-DQA1, FATE1, CCL13, CEBPE, CST2, UBD, IFNG, PMCH, MMP12, SLCO1B3, CCL26, HAO2, MARCO, SPRR2A, CXCL10, FETUB, CXCL9, CLEC4G, CEACAM7, CLC, CSF3, CXCL11, SDIM1, SAA4, CST1, CCR3, GZMH, TNIP3, SAA2, CCL20, COXFA4L3, CLCA1
Column: v1.xml-Table_1-Gene

Paper: PMC8216505
